Source: Rummagene, which extracts columns of genes from supplementary tables. Genes are given as human symbols even where the study used another organism, and not in the table's order.

Genes (159): A2M, ACTC1, ACTN4, ADAM33, ADAMTS10, ALDOA, ANXA11, ARHGDIB, ARHGEF25, ARL6IP1, ASB2, ATF6B, ATP5IF1, ATP5MF, BCAM, BIRC2, BLOC1S1, BRD2, BTF3, C5orf15, CAMK1, CAMK2G, CANX, CAST, CD59, CETN3, CLIC1, CLIC4, COL18A1, COL3A1, COX4I2, COX7A1, CPSF3, CRIP1, CSNK2B, CTSV, CYC1, DCN, DCTN1, DPYSL3, ECH1, ECM1, EEF1D, EFHD1, EGFL6, EHD4, ELMO2, ENAH, ENO1, ENPP2, EPS8, F10, FBXO30, FBXW11, FKBP5, FOXO3, FRZB, FTH1, FXYD1, GABARAP, GADD45GIP1, GFRA1, GNG5, GPM6B, GRN, GSTO1, HSPB6, HTRA3, ID3, IL1R1, ILK, INMT, INPP4B, INSR, ITIH4, KCNH2, LAMP1, LBH, LENG8, LGALS3BP, LIPA, LRRC61, MGST3, MRPL12, MSRA, MUSTN1, MYH11, MYLIP, MYOZ1, NAB1, NDUFA13, NDUFA3, NDUFA6, NDUFA7, NDUFC2, NEDD8, NME4, NOL3, NR1D1, NR4A1, OXCT1, P2RX1, PDE4B, PDK4, PDLIM4, PGK1, PKD1, PLEKHH2, PLIN4, POSTN, PRKAR1A, PSMA1, PSMB3, PSMC4, PSME2, PTP4A3, RAB14, RABAC1, RALY, RAN, RERGL, RHOJ, RNF187, RPL11, RPL12, RPL15, RPL30, RPL5, RPS12, RPS18, RPS25, RPS9, RRAGA, SAP18, SCN7A, SERPINE2, SLIT2, SORBS2, SOX4, SPATS2L, SPINT2, SRP14, SSU72, TACC1, TAPBP, TAX1BP1, TAX1BP3, TIMP1, TNFRSF19, TNNT2, TNXB, TSEN34, TUBB, TUFM, UQCRC2, UQCRHL, YWHAE, ZBTB16, ZYX
Column: NIHMS1624031-supplement-1624031_Supp_Tab7.xlsx-Cluster_14-human_Airway_Smooth_Muscle_vs_mouse_Smooth_Muscle_-_R_0_67
Caption: type with those of the orthologous genes in the corresponding mouse type (Fig. ED11a, **Supplementary Table 7**)

Genes (162): A2M, ACTC1, ACTN4, ADAM33, ADAMTS10, ADAMTS4, ALDOA, ANXA11, ARHGDIB, ARHGEF25, ASB2, ATF6B, ATP5IF1, ATP5MF, BCAM, BLOC1S1, BRD2, C5orf15, CAMK1, CANX, CAST, CCNL1, CD4, CD59, CDC50A, CDKN1A, CLIC1, CLTA, COL18A1, COL3A1, COX4I2, COX7A1, CPSF3, CRIM1, CRIP1, CSNK2B, CTBP1, CTSV, CYC1, DCN, DLGAP4, ECH1, EEF1D, EFEMP1, EFHD1, EGFL6, EHD4, ELMO2, EMP1, ENAH, ENO1, ENPP2, EPS8, F10, FBXO30, FBXW11, FHL2, FKBP5, FKBP8, FMOD, FOXO3, FRZB, FTH1, FXYD1, GABARAP, GADD45GIP1, GM2A, GNB4, GPM6B, GRHPR, GRN, GSTM5, GSTO1, HIGD1B, HSPB6, ID3, ILK, INMT, INSR, ITGA8, ITIH4, KCNH2, KRT18, LBH, LENG8, LGALS3BP, LRRC61, MDM4, MRPL12, MSRA, MUSTN1, MYH11, MYLIP, NAB1, NAMPT, NDUFA11, NDUFA13, NDUFA3, NDUFA6, NDUFA7, NEDD8, NET1, NR1D1, OXCT1, P2RX1, PDK4, PDLIM4, PGK1, PLEKHH2, PLIN4, POSTN, PRKAR1A, PSMA1, PSMB3, PSMC4, PSME2, PTP4A3, RAB14, RAB1B, RABAC1, RALY, RAN, RFTN1, RGN, RHOJ, RNF187, RNPS1, RPL12, RPL15, RPL30, RPL5, RPS18, RPS25, RPS9, RRAGA, SCN7A, SEMA5A, SERPINE2, SFR1, SPATS2L, SPINT2, SRP9, SSU72, TACC1, TAPBP, TAX1BP1, TAX1BP3, TERF2IP, TIMP1, TNFRSF19, TNXB, TSEN34, TSPAN2, TUBB, TUBB4B, TUFM, TWSG1, UQCRC2, XRCC5, YWHAE, ZBTB16, ZYX
Column: NIHMS1624031-supplement-1624031_Supp_Tab7.xlsx-Cluster_15-human_Vascular_Smooth_Muscle_vs_mouse_Smooth_Muscle_-_R_0_66
Caption: type with those of the orthologous genes in the corresponding mouse type (Fig. ED11a, **Supplementary Table 7**)

Genes (123): A2M, ABCC9, ABLIM1, ADAMTSL2, ALDOA, APOE, AQP1, ARHGDIA, ARHGDIB, ARPC1B, ATP5IF1, ATP5MF, BCHE, BMP5, C16orf89, C5orf15, CANX, CD151, CD302, CD4, CD59, CDH4, CEBPB, CFH, CLU, CP, CRIP1, CTSK, CTSV, CYP2E1, ECH1, EEF1D, EIF2S3, EIF3C, ENO1, ENPP2, EPHX1, FN1, FTH1, FXYD1, GABARAP, GFRA1, GHR, GJA1, GNG5, GSK3B, GSTM1, HHIP, ID3, IER3, IFNAR2, IFRD1, IGFBP3, ILK, ISM1, KCNJ8, KLF13, LAMP1, LGALS3BP, LXN, MAMDC2, MFAP5, MGST1, MID1IP1, MUSTN1, MYL9, NDUFA13, NEDD8, NME2, NNMT, NR1D1, OGN, P2RY14, P4HA3, PCOLCE2, PCSK5, PDE4B, PER2, PKIG, PLEKHH2, PRKAR1A, PROS1, PSMA1, PSMA2, PSMB3, PTGIS, RAB14, RABAC1, RARRES1, RCN1, RNASE4, RNF187, RNH1, RPL17, RPL5, RPL7A, RPS17, RPS18, RPS25, RPS9, S1PR3, SFRP4, SGCA, SLC10A6, SLC39A1, SLC39A7, SLIT2, SOD3, SURF4, TAPBP, THY1, TIMP1, TMEM98, TOMM6, TPP1, TPRG1L, TSPAN8, TUBB, TWSG1, UACA, VPS28, YWHAE, ZYX
Column: NIHMS1624031-supplement-1624031_Supp_Tab7.xlsx-Cluster_16-human_Myofibroblast_vs_mouse_Myofibroblast_-_R_0_71
Caption: type with those of the orthologous genes in the corresponding mouse type (Fig. ED11a, **Supplementary Table 7**)

Genes (126): A2M, ABHD16A, ADH1C, ALDOA, ANXA11, APOE, ARPC1B, ATP1A2, ATP6V0C, C16orf89, C5orf15, CANX, CCL2, CCPG1, CD302, CD59, CD74, CFB, CLEC3B, CLIC1, CLU, CNPY2, CP, CPE, CRIP1, CTSD, CTSO, CTSV, CYGB, DDAH2, DPEP1, DPT, EEF1B2, EEF1D, EEF1G, EIF3K, ENO1, ENTPD2, EPHX1, F10, FKBP8, FOXO3, FTH1, FXYD1, GABARAP, GNG5, GPM6B, GPRC5A, GRINA, GSTM1, HAS1, HEXA, HLA-E, HMGCS2, ID3, IFNAR2, ILK, KLF13, KPNA6, KRTCAP2, LAMP1, LARS2, LGALS9B, LY6E, MAMDC2, MGAT2, MGST3, MID1IP1, MMP14, MMP23B, NBL1, NDUFA13, NDUFV2, NNMT, NR1D1, OXCT1, PCBP1, PER2, PLAUR, POFUT2, PREX2, PSMA2, PSMB3, RABAC1, RARRES1, RGS2, RNASE4, RNASEK, RNF187, RNH1, RPL7A, RPS10, RPS17, RPS18, RPS25, RPS9, SFRP2, SFRP4, SLC25A37, SLC39A1, SLC39A7, SLC43A3, SLIT2, SLPI, STEAP2, STOM, SURF4, TAGLN, TAPBP, THY1, TIMP1, TNFAIP2, TNXB, TPRG1L, TSEN34, TSKU, TSPAN11, TUBB, TXNDC5, VCAM1, VKORC1, XDH, YWHAE, ZC3HAV1, ZFP36L2, ZYX
Column: NIHMS1624031-supplement-1624031_Supp_Tab7.xlsx-Cluster_17-human_Adventitial_Fibroblast_vs_mouse_Adventitial_Fibroblast_-_R_0_77
Caption: type with those of the orthologous genes in the corresponding mouse type (Fig. ED11a, **Supplementary Table 7**)

Genes (116): A2M, ABCA6, ADH1C, ALAS1, ALDOA, ANKRD10, AOC3, ARHGDIA, ART4, ATP1A2, AXL, BMP3, C17orf58, CANX, CD14, CD151, CD302, CD59, CDH13, CEBPB, CLEC3B, CLU, COL8A1, CP, CTSD, CTSV, DPEP1, ECH1, EIF2S3, EIF4EBP1, ERRFI1, FAIM2, FGFR3, FOXO3, FTH1, FXYD1, GABARAP, GHR, GNG5, GSN, GSTA3, GSTM1, HEXA, ID2, ID3, IFNAR2, IGFBP3, IL15RA, ILK, ITM2C, KLF13, LAMP1, LGALS9B, LMCD1, LRAT, LUM, MAL, MAT2A, MCOLN3, MFAP5, MMP14, MMP19, MTCH2, NDN, NOX4, NT5DC2, OGN, PCOLCE2, PDLIM1, PER2, PID1, PLEKHH2, PTGIR, PTGIS, RABAC1, RGS3, RNASE4, RNASEK, RNF187, RNH1, RPL17, RPS18, RPS25, RPS9, S100A4, SCUBE2, SERPINE2, SERPINF1, SGCA, SH3BP5, SLC10A6, SLC25A37, SLC36A2, SLC39A1, SLC39A7, SLC43A3, SLC6A6, SLC7A10, SLIT2, SMARCB1, SPECC1L, SRGAP1, SURF4, TAPBP, TF, THBD, TIMP1, TMEM100, TPRG1L, TUBB, UBL3, UPK1B, VCAM1, YWHAE, ZFP36L2, ZYX
Column: NIHMS1624031-supplement-1624031_Supp_Tab7.xlsx-Cluster_18-human_Alveolar_Fibroblast_vs_mouse_Alveolar_Fibroblast_-_R_0_7
Caption: type with those of the orthologous genes in the corresponding mouse type (Fig. ED11a, **Supplementary Table 7**)

Genes (157): A2M, ABHD16A, ACTN4, ADCY8, ALDOA, ANGPTL2, ANXA3, AOC3, ARHGDIA, ARHGDIB, ARPC1B, ART3, ATP5IF1, ATP6V0C, BCR, BTBD3, C1orf54, CAMK1, CANX, CAPG, CCRL2, CD151, CD302, CD4, CD59, CDC42EP2, CLIC1, CLSTN2, COL1A1, COL8A1, CPM, CRIP1, CRISPLD2, CTSD, CTSO, CTSV, CXCL14, CYP4B1, DBNDD2, DCN, DDX39B, DES, DGKG, ECH1, EDN3, EFEMP1, EFTUD2, EGFL6, EIF4E3, EMID1, ENPP2, EPHX1, EPS8, ETS1, FAM107B, FAM110A, FKBP5, FTH1, FXYD1, GABARAP, GAP43, GAS6, GDI1, GNG5, GSK3B, HBEGF, HILPDA, HSD11B1, HSPB2, ID3, IFNAR2, IGFBP2, IL34, ILK, IMPDH1, INSR, IRF8, ITM2A, KLF13, LAMC3, LAMP1, LEPR, LIPG, LPL, LRP4, MAMDC2, MAP2K1, MAPT, MDK, MFGE8, MID1IP1, NBL1, NDUFA13, NDUFA7, NEDD8, NEXN, NHERF2, NKAIN4, NMNAT2, NPNT, NRARP, PCBP1, PDE5A, PHLDB2, PKIG, PLCE1, PLEC, POSTN, PPP1CB, PRKAR1A, PRR5L, PSMA2, PSMB3, PTEN, PTN, PTP4A3, RAB14, RABAC1, RECK, RGN, RGS2, RGS4, RHOJ, RNASEK, RPL5, RPS17, RPS18, RPS25, RPS9, RTN4RL1, S1PR3, SCN7A, SLC2A3, SLC38A2, SLC39A1, SORT1, SPP1, STOM, SYDE1, TAP2, TAPBP, TAX1BP3, TESC, THBS1, TIMP1, TMEM100, TMEM178A, TPRG1L, TUBB, TUBB4A, UXS1, VASN, VPS28, VTN, WFDC1, WNT4, YWHAE
Column: NIHMS1624031-supplement-1624031_Supp_Tab7.xlsx-Cluster_19-human_Pericyte_vs_mouse_Pericyte_-_R_0_66
Caption: type with those of the orthologous genes in the corresponding mouse type (Fig. ED11a, **Supplementary Table 7**)

Genes (79): ADAM28, ADK, ALDOA, ANXA11, APOBEC3B, ARHGDIA, ARPC1B, B4GALNT1, C12orf57, CANX, CD2, CLIC1, COX8A, CRIP1, CST3, CXCR4, EEF1B2, EEF1G, EIF2S3, EIF3K, FLOT2, FTH1, GABARAP, GIMAP1, GIMAP6, GNG7, GPR171, GPR18, HLA-DMA, HLA-DOA, HLA-DOB, HLA-DQA1, HLA-DQB1, HLA-DRB5, HLA-E, IFI30, IL24, IL2RG, ITPR1, KLF13, LTB, LY6D, LY6E, NAPSA, NDUFA6, NIN, NLRC5, NME2, P2RX5, PARP14, PPDPF, PRKDC, PSMA6, PSMB8, PSME1, PSME2, PTP4A3, PTPRCAP, RABAC1, RPL17, RPL7A, RPS10, RPS17, RPS18, RPS25, RPS9, SAMHD1, SDC4, SEL1L3, SNX22, TAF7, TAPBP, TCL1A, TPRG1L, TRIM38, TSPAN3, TUBB, UTRN, YWHAE
Column: NIHMS1624031-supplement-1624031_Supp_Tab7.xlsx-Cluster_20-human_B_vs_mouse_B_-_R_0_72
Caption: type with those of the orthologous genes in the corresponding mouse type (Fig. ED11a, **Supplementary Table 7**)

Genes (317): ACSF2, ADAM28, ADAM8, AHI1, AKR1A1, AKR1B1, ALDH1L1, ALDOA, AMPD1, ANO9, ANXA11, ANXA2, AQP3, AREG, ARFGEF2, ARHGDIA, ARL6IP6, ATF3, ATG12, ATP5MF, ATP5PO, ATP6V0C, BACH1, BID, BIRC3, BLOC1S1, BNIP3, BSG, C11orf24, C1GALT1C1, C1RL, CACNA1S, CANX, CAPN1, CAPZB, CASC3, CD27, CD40, CD59, CD63, CDC14A, CFLAR, CH25H, CHCHD10, CHLSN, CHST1, CKAP4, CLGN, CLPTM1L, CMBL, CMPK1, CNPY2, COBLL1, COMT, COX6A1, COX8A, CSNK2B, CST3, CTSD, CTSH, CTSW, CTSZ, DAAM1, DDRGK1, DERL1, DERL3, DHX9, DRAM1, EDEM1, EEF1B2, EEF1G, EIF2S3, EIF4A1, ELK3, ENO1, ENO2, ENOX2, ENSA, ERO1B, EVI2A, EYA2, FAS, FBP1, FCGRT, FGL2, FICD, FIS1, FKBP5, FKBP8, FOXK2, FTH1, FUT8, G0S2, GABARAP, GEMIN7, GIMAP6, GM2A, GNB1, GNG5, GNG7, GPR183, GRPEL1, GSTK1, GYPC, HLA-DQB1, HLA-E, HOOK2, IFIH1, IL27RA, INO80, INSR, IQGAP2, ISCU, ISOC2, ITGAE, ITGB2, JMY, JSRP1, JTB, JUND, KCNA3, KCNN4, KLF13, KLF6, KPNA6, KRTCAP2, LAMP1, LARS2, LPIN1, LRRC14, LRRC59, LSM5, LY6D, LY6E, MAL, MAN1A1, MAN2B1, MBD4, MCM5, MDH2, MEI1, MGST3, MIF, MPG, MRPS9, MTUS1, MXD4, MYBBP1A, N4BP1, NAAA, NAGK, NDUFA11, NDUFA13, NDUFA3, NDUFA9, NDUFAF3, NDUFB8, NDUFC2, NFKBIE, NIPAL3, NIT1, NME1, NME2, NT5DC3, NUCB1, OAS3, ODF2L, OFD1, ORAI2, OSBPL3, P2RX5, PAFAH1B2, PARP14, PARP4, PCBD1, PCBP1, PCCB, PCGF5, PDLIM1, PDXK, PEMT, PERP, PLEKHF1, PLXNB2, PNOC, POLR3H, PON3, PPCS, PPIL1, PPP1R16B, PRG2, PSENEN, PSMA2, PSMB3, PSMB8, PSMB9, PSME2, PTPN18, RAB11B, RAB34, RABAC1, RANBP1, RBM12, RBM4B, RBMX2, REXO2, RGS2, RGS3, RHEBL1, RHOT2, RNASE6, RNASEK, RNF187, RNF19A, RPL17, RPL7A, RPS10, RPS15A, RPS17, RPS18, RPS19BP1, RPS25, RPS4Y1, RPS9, RSU1, SAMD9L, SAT2, SCAI, SCAND1, SCAPER, SEC14L1, SEC22C, SEC61A1, SEL1L3, SENP5, SERINC3, SGSH, SHISA5, SIT1, SIVA1, SKAP1, SLC16A3, SLC1A4, SLC35F2, SLC38A5, SLC9D1, SLPI, SMPDL3B, SMS, SPON2, SSB, STOML2, STXBP4, SURF4, SWI5, SYCP3, SYNE1, SYNE2, SYNGR1, SYS1, SYTL1, TAF7, TAP2, TAPBP, TARBP2, TASL, TBCC, TF, TGFB1, THRAP3, TMBIM4, TMED2, TMEM170A, TMEM176A, TMEM176B, TMEM218, TNFAIP2, TNFAIP3, TNFRSF13C, TOP6BL, TP53I11, TPST1, TRABD, TRIB3, TSC22D3, TSPAN13, TSPAN3, TTC1, TTC3, TUBB, TXNDC11, TXNDC5, UBA5, UBE2V1, UBXN10, UBXN11, UGGT2, ULK1, UQCR11, UQCRHL, USP34, VAPA, WDR13, XIAP, XRCC4, YBX1, YWHAE, ZBTB1, ZC3H6, ZDHHC12, ZFHX3, ZNF286A, ZNF644, ZNF770, ZNF791, ZNF827, ZP3
Column: NIHMS1624031-supplement-1624031_Supp_Tab7.xlsx-Cluster_21-human_Plasma_vs_mouse_Plasma_-_R_0_56
Caption: type with those of the orthologous genes in the corresponding mouse type (Fig. ED11a, **Supplementary Table 7**)

Genes (85): A2M, ALDOA, APOBEC3B, ARHGDIA, ARPC1B, B4GALNT1, C6orf62, CANX, CCL5, CD7, CLIC1, CMC1, CRIP1, CSNK2B, CTSB, CTSD, CXCR4, DDX39B, ECH1, EEF1B2, EEF1D, EEF1G, EIF2S3, EIF3K, EIF4A1, ENTREP3, FKBP8, FTH1, GABARAP, GNG5, GSTK1, HLA-E, KLF13, LAT, LGALS9B, LIME1, LITAF, LTB, LY6E, MIF, NDUFA13, NDUFA3, NDUFA6, NDUFV2, NME1, NME2, OPTN, PGLYRP1, PPP1R18, PRDM1, PSMA2, PSMA6, PSMB3, PSMB8, PSMB9, PSME1, PSME2, PTPRCAP, RABAC1, RNF187, RPL17, RPL7A, RPS10, RPS17, RPS18, RPS25, RPS9, SCAMP3, STOM, SYNE1, SYNE2, TAF10, TAP2, TAPBP, TC2N, THY1, TNFRSF18, TOMM6, TPRG1L, TUBB, UQCRHL, VPS28, XRCC5, YWHAE, ZYX
Column: NIHMS1624031-supplement-1624031_Supp_Tab7.xlsx-Cluster_22-human_CD8_Memory_Effector_T_vs_mouse_CD8_T_-_R_0_72
Caption: type with those of the orthologous genes in the corresponding mouse type (Fig. ED11a, **Supplementary Table 7**)

Genes (107): A2M, ADAR, ALDOA, APOBEC3B, ARHGDIA, ARPC1B, ATM, B4GALNT1, BCL2, C12orf57, C6orf62, CANX, CCL5, CD28, CD63, CD7, CD82, CLIC1, CORO1B, CSNK2B, CX3CR1, CXCR3, CXCR4, CXCR6, DDX39B, ECH1, EEF1B2, EEF1D, EEF1G, EIF2S3, EIF3K, EIF5A, ENTREP3, EPSTI1, FCRL6, FGR, FKBP8, FTH1, GABARAP, GNG5, GNPTAB, GSTK1, HLA-E, IFITM2, KLF13, KRTCAP2, LAT, LGALS9B, LIME1, LITAF, LTB, LY6E, MDM4, MIF, NDUFA13, NDUFA3, NDUFA6, NDUFV2, NME1, NME2, OPTN, PCSK7, PGLYRP1, PIP4K2A, PPP1R18, PRDM1, PRF1, PSMA2, PSMA6, PSMB3, PSMB8, PSMB9, PSME1, PSME2, PTGDR, PTPRCAP, PXN, RABAC1, RNF187, RPL17, RPL7A, RPS10, RPS17, RPS18, RPS25, RPS9, S1PR5, SCAMP3, SLFN5, SPOCK2, SPON2, SYNE1, SYNE2, TAF10, TAP2, TAPBP, THY1, TNFRSF18, TOB1, TOMM6, TUBB, UQCRHL, VPS28, YWHAE, ZEB2, ZFP36L2, ZYX
Column: NIHMS1624031-supplement-1624031_Supp_Tab7.xlsx-Cluster_23-human_CD8_Naive_T_vs_mouse_CD8_T_-_R_0_72
Caption: type with those of the orthologous genes in the corresponding mouse type (Fig. ED11a, **Supplementary Table 7**)

Genes (77): ABCG1, ALDOA, ANXA1, ANXA11, APOBEC3B, ARPC1B, B4GALNT1, CANX, CLIC1, CXCR4, DDX39B, EEF1B2, EEF1D, EEF1G, EIF3K, EIF4A1, ENTREP3, GABARAP, GNG5, GSTK1, HLA-E, IGFBP4, IL10RA, KLF13, LARS2, LAT, LGALS9B, LITAF, LTB, LY6E, MIF, MPHOSPH8, NDUFA13, NDUFA3, NDUFA6, NEDD8, NME1, NME2, NPC2, PPM1H, PPP1R18, PRDM1, PSMA2, PSMA6, PSMB3, PSMB8, PSMB9, PSME1, PSME2, PTPRCAP, RABAC1, RAPGEF6, RNF187, RPL17, RPL7A, RPS10, RPS17, RPS18, RPS25, RPS9, SCAMP3, SQSTM1, SYNE2, TAF10, TAP2, TAPBP, THY1, TOMM6, TPRG1L, TSPAN13, TUBB, UQCRC2, UQCRHL, VPS28, VPS37B, XRCC5, YWHAE
Column: NIHMS1624031-supplement-1624031_Supp_Tab7.xlsx-Cluster_24-human_CD4_Memory_Effector_T_vs_mouse_CD4_T_-_R_0_76
Caption: type with those of the orthologous genes in the corresponding mouse type (Fig. ED11a, **Supplementary Table 7**)

Genes (89): ABCG1, ALDOA, APOBEC3B, ARHGDIA, ARPC1B, ATP1B3, B4GALNT1, CANX, CDKN1B, CLIC1, CTSD, CXCR4, DDIT4, DDX39B, DPYSL2, EEF1B2, EEF1D, EEF1G, EIF2S3, EIF3K, ENTREP3, FTH1, GABARAP, GM2A, GNG5, GRAMD2B, GSK3B, GSTK1, GTF2I, HLA-E, IGFBP4, IL2RG, JUND, KLF13, LARS2, LAT, LGALS9B, LITAF, LTB, LY6E, MAL, MIF, NAP1L4, NDUFA13, NDUFA3, NDUFA6, NEDD8, NME1, NME2, OXNAD1, PPM1H, PPP1R18, PRMT2, PSENEN, PSMA2, PSMA6, PSMB3, PSMB8, PSMB9, PSME1, PSME2, PTPRCAP, RABAC1, RNF187, RPL17, RPL7A, RPS10, RPS17, RPS18, RPS25, RPS9, SCAMP3, SERINC5, SMC4, SPOCK2, SYNE2, TAF10, TAP2, TAPBP, THY1, TMC8, TOMM6, TSPAN13, TUBB, UQCRC2, UQCRHL, VPS28, VPS37B, YWHAE
Column: NIHMS1624031-supplement-1624031_Supp_Tab7.xlsx-Cluster_25-human_CD4_Naive_T_vs_mouse_CD4_T_-_R_0_75
Caption: type with those of the orthologous genes in the corresponding mouse type (Fig. ED11a, **Supplementary Table 7**)

Genes (121): ABCG1, ACOT7, ALDOA, ALOX5AP, APOBEC3B, AREG, ARHGDIA, ARPC1B, ATP1B1, B4GALNT1, BCL2, C12orf57, CANX, CCL4, CCL5, CD63, CD74, CD82, CD9, CEBPD, CFLAR, CLIC1, CLIC3, CMA1, CORO1B, COX8A, CRIP1, CTSD, CXCR4, DDIT4, DUSP5, EEF1D, EEF1G, EIF2S3, EIF3K, FCRL6, FGR, FKBP8, FTH1, GABARAP, GEM, GIMAP6, GLG1, GNG5, GZMM, HCST, HLA-E, HOPX, HSD11B1, HSH2D, IFITM2, IFITM3, IGFBP7, IL10RB, ILK, IRF8, ISG20, JUND, KLF13, LARS2, LGALS9B, LITAF, LY6E, MBP, MCMBP, NCR1, NDUFA13, NDUFA3, NDUFA6, NDUFV2, NEDD8, PGLYRP1, PIK3IP1, PIP4K2A, PLAC8, PLEC, PPM1H, PPP1R18, PRDM1, PRMT2, PRSS23, PSENEN, PSMA2, PSMB3, PSMB8, PSMB9, PSME1, PSME2, PTP4A3, PTPRCAP, RABAC1, RNASEK, RNF187, RPL17, RPL7A, RPS10, RPS17, RPS18, RPS25, RPS9, S100A13, SEMA4A, SERPINB6, SH2D1B, SPON2, SPRY2, STK24, SYNE1, SYNE2, TAF10, TAPBP, TNRC6B, TOMM6, TPRG1L, TSPAN13, TTC38, TUBA1C, TUBB, UBE2L6, VPS28, ZYX
Column: NIHMS1624031-supplement-1624031_Supp_Tab7.xlsx-Cluster_26-human_Natural_Killer_vs_mouse_Natural_Killer_-_R_0_72
Caption: type with those of the orthologous genes in the corresponding mouse type (Fig. ED11a, **Supplementary Table 7**)

Genes (93): ABHD5, ACSL1, ACTN1, ALDOA, ALOX5, ANXA11, ANXA2, ARG2, ARPC1B, ATG16L2, ATG3, BASP1, CCPG1, CCR1, CD300LD, CD300LF, CD55, CD9, CDA, CLIC1, CSF2RA, CXCL3, CXCR1, CXCR4, CYP4F2, CYP4F3, EIF4EBP1, EIF5A, EMILIN2, EZR, FGD3, FKBP5, FTH1, FXYD5, GABARAP, GAPDH, GCA, GCNT2, GDA, GLUL, GM2A, GNG5, GPI, GPSM3, GPX1, GRINA, GSR, HDC, HP, IER5, IGF2R, IGSF6, IL1B, IL36G, IRS2, ITGAX, KCTD12, KLF13, LCN2, MEGF9, MME, MMP25, MRPL33, NEURL3, NR4A1, NUDT4, OAZ1, PHC2, PI16, PLA2G7, PPP1CA, PPP1R18, RABAC1, RAP1B, RNF24, RPL18A, RPS25, RPS9, S100A4, SBNO2, SEPHS2, SLC25A37, SLC7A11, SLPI, SNAP23, SNX20, TGFBI, TPD52, TSPAN13, UCP2, USP15, VAMP8, ZYX
Column: NIHMS1624031-supplement-1624031_Supp_Tab7.xlsx-Cluster_27-human_Neutrophil_vs_mouse_Neutrophil_-_R_0_64
Caption: type with those of the orthologous genes in the corresponding mouse type (Fig. ED11a, **Supplementary Table 7**)

Genes (340): A2M, ABTB1, ACADVL, ACER3, ACSL4, ADAM12, ADAR, ADD3, ADRB2, AHNAK, AHR, AKAP8L, AKT1, ALAS1, ALDOA, ALOX15, ALS2, ANAPC16, ANKRD13A, ANKRD28, ANXA11, ANXA4, ANXA7, APOBEC3B, AQP9, AREG, ARHGEF40, ARL6IP5, ARPC1B, ASPH, ASRGL1, ATP1A3, ATP5MC2, ATP5MC3, ATP6V0A2, ATP6V1B2, AUP1, B4GALNT1, BACE2, BATF, BBLN, BDP1, BEX4, BHLHE40, BIRC3, C19orf38, C5AR1, CAPG, CCL3L3, CCL4, CCPG1, CD22, CD300LB, CD59, CD7, CD74, CD81, CDH1, CDK11A, CDKN1B, CEBPA, CEBPB, CEBPD, CETN3, CKS2, CLIC1, CLU, CMTM3, CNRIP1, CNST, COPE, COX5A, CPEB4, CPM, CPNE2, CRBN, CRIP1, CRTAP, CSNK2B, CSRP3, CTSE, CTSW, CTTNBP2, CXCL16, CXCR2, CYB5R4, CYP11A1, CYP4F2, DAPP1, DDHD2, DGAT1, DHRS7, DHRS9, DHX40, DLC1, DOCK5, DUSP5, EEF1B2, EEF1D, EEF1G, EIF2S3, EIF4B, EMB, EPAS1, ETS1, EVI2B, EZR, FAM174B, FAM89B, FCGR2A, FHL3, FKBP2, FKBP5, FLOT1, FOXO1, FUT7, FYB1, GABARAP, GALC, GCNT1, GLIPR2, GMPR, GNAQ, GNG12, GNG5, GNPTAB, GOLGA4, GRAP2, GRINA, GRN, GSK3B, GSR, GSTK1, GSTM5, GSTO1, HBP1, HCST, HGF, HLA-E, HMGN1, HPGD, HPGDS, HRH4, HS6ST1, HVCN1, ID2, IDS, IER2, IER3, IGF1R, IGSF6, IKZF3, IL15, IL4, IL6, ILF2, ITGA2B, ITGA9, ITGAL, ITGAX, ITGB1, ITGB2, ITGB7, ITM2A, ITPR1, JAK2, JUNB, KIAA1549, KIT, KLF13, KRT19, LAG3, LARS2, LBR, LEO1, LGALS9B, LIMD2, LRRFIP1, LSM4, LSP1, LXN, LY6E, MAGED2, MAN2B1, MAOB, MBOAT1, MDM4, MLPH, MPHOSPH8, MPP1, MRPS21, MXD1, N4BP2L2, NADK, NAPSA, NCF1, NDUFV1, NEDD8, NENF, NEURL3, NFIL3, NHSL3, NLRP3, NTRK1, NUDT3, OAZ1, OSBPL8, OSM, PADI4, PALLD, PCM1, PECAM1, PER1, PGLYRP1, PIK3R6, PKIG, PLAC8, PMP22, PPP1CB, PPP1R10, PPT1, PRKCB, PRPF40A, PSENEN, PSMA1, PSMA3, PSMB4, PSMB8, PSMC3, PSME1, PSTPIP1, PTAFR, PTGS1, PYGL, RAB27B, RAB34, RAB8A, RABAC1, RASGEF1B, RASSF2, RASSF3, RBFA, RBM6, RBMX, RGS10, RGS13, RHBDD2, RHOBTB3, RNASEK, RNF144B, RNF181, RNF39, RNH1, RNPS1, RPL12, RPL17, RPL30, RPL7L1, RPS10, RPS17, RPS18, RPS23, RPS25, RPS6KA1, RPS9, RSBN1L, S100A4, S100A6, SAMHD1, SAP18, SEC11A, SELL, SELPLG, SERPINB6, SIN3B, SIVA1, SKP1, SLA, SLC11A2, SLC26A2, SLC2A6, SLC39A11, SLC39A7, SLC41A3, SLC44A1, SNX5, SRSF11, SRSF9, SSBP1, SSH2, ST13, STAT3, STK24, STMN1, TAF1B, TAGAP, TAP2, TAPBP, TBXAS1, TCP11L2, TF, THRAP3, TIMP1, TIMP3, TM6SF1, TMEM154, TMEM219, TMEM233, TMEM44, TMEM64, TMEM71, TNFSF10, TRA2A, TREML2, TREX1, TSC22D1, TSC22D4, TSEN54, TSPYL1, TUBA4A, TUBB, TUBB6, ULK2, USP22, VMA22, VMP1, VOPP1, VPS28, VWA5A, WRN, XRCC5, XRCC6, YIPF1, YWHAB, YWHAE, ZBTB20, ZDHHC20, ZEB2, ZMIZ1, ZYX
Column: NIHMS1624031-supplement-1624031_Supp_Tab7.xlsx-Cluster_28-human_Basophil_Mast_1_vs_mouse_Basophil_-_R_0_57
Caption: type with those of the orthologous genes in the corresponding mouse type (Fig. ED11a, **Supplementary Table 7**)

Genes (183): ABCC5, ABCD2, ABCG1, ADAR, ADIPOR2, AKR1B1, AKT1, ALDH2, ALDOA, ALOX5, ANO6, ANPEP, ANXA11, APP, ARHGDIA, ARPC1B, ATP5IF1, ATP6V0D2, B4GALNT1, BID, BRD2, C1QA, C1QB, C1QC, C1orf162, C3AR1, CA4, CAMK1, CANX, CARD11, CCND2, CCNG1, CD163, CD2, CD302, CD36, CD37, CD4, CD55, CD63, CD68, CD74, CENPB, CIDEC, CIITA, CLEC6A, CLIC1, COMMD3, CPVL, CRIP1, CSF2RA, CTSK, CTSV, CXCL16, CXCL2, CXCL3, CYFIP1, CYTH4, DDX39B, DOCK10, ECH1, EEF1B2, EIF3C, EIF3K, ENO1, EPCAM, ETFB, F10, F7, FABP1, FAM89B, FBP1, FTH1, FUCA1, FYB1, GABARAP, GDA, GLUL, GNG5, GSK3B, GSR, GSTK1, GSTM5, HEXA, HLA-DMA, HNRNPL, HVCN1, IDH1, IL1B, ISG15, ITM2C, KLF10, KLF13, KRT19, KRT79, KRTCAP2, LARS2, LILRA5, LTC4S, LY6E, MAFB, MAPK3, MGAT4B, MRPL33, MS4A7, NDUFA11, NDUFA13, NDUFA3, NDUFA6, NDUFA7, NDUFB8, NEDD8, NET1, NEU1, NME1, NME2, OAZ1, PCNA, PERP, PRKAR2B, PROS1, PSMA2, PSMB3, PSMB8, PSME2, PTAFR, RAB44, RABAC1, RAMP1, RBM7, REXO2, RHBDD2, RNASEK, RNF144B, RNH1, RPL17, RPL7A, RPS10, RPS17, RPS18, RPS23, RPS25, RRAGC, S100A1, S100A13, S100A4, S100A6, S100A9, SDC3, SERPING1, SH2D1B, SLAMF9, SLC11A1, SLC25A37, SLC2A3, SLC39A1, SLC7A2, SLPI, SMPDL3A, SPP1, STK24, STT3A, TAF9, TAPBP, TF, TGFBR2, THBS1, TIMP1, TMEM14C, TMEM154, TOMM6, TPD52, TTYH2, TUBB, TYMP, UBL3, UPP1, UQCR11, UQCRHL, VCAN, VSIG4, YWHAE, ZYX
Column: NIHMS1624031-supplement-1624031_Supp_Tab7.xlsx-Cluster_29-human_Macrophage_vs_mouse_Alveolar_Macrophage_-_R_0_72
Caption: type with those of the orthologous genes in the corresponding mouse type (Fig. ED11a, **Supplementary Table 7**)

Genes (308): ABCF1, ADA, AKNA, ALDOA, ALKBH5, ANAPC5, AP1S1, APOBEC3B, APP, AREG, ARHGAP1, ARHGAP24, ARHGAP27, ARHGAP4, ARHGDIA, ARIH2, ARL4C, ARPC1B, ATP1B1, ATP2A1, ATP5IF1, B4GALNT1, BAZ2B, BCR, BRD2, BSCL2, CCDC124, CCND1, CCR9, CCT4, CD55, CD63, CD68, CD7, CD72, CD8B, CFP, CHIC2, CIITA, CISD2, CLEC12A, CLEC4C, CLEC9A, CLIC1, CLIC3, CLIC4, CMTM3, CNPY2, COMMD4, CORO2A, COX6A2, CTSA, CTSH, CUTA, CXCR3, CXCR4, CYFIP1, CYFIP2, DAB2, DAP, DDHD2, DDR1, DDX24, DDX39B, DNAJC4, DNTT, DPYSL2, DSTN, ECH1, EEF1B2, EEF1D, EEF1G, EGLN3, EHMT2, EIF2S3, EIF3K, EIF4A3, EPSTI1, ERCC1, ERN1, EVI2A, FAM174A, FDPS, FGD2, FGD3, FGR, FHIP1A, FILIP1L, FKBP4, FKBP8, FLNB, FTH1, GABARAP, GAS6, GBA1, GLTP, GNA11, GNG10, GNG5, GNGT2, GOLGB1, GON4L, GPI, GRAMD1B, GRPEL1, HERC1, HES6, HLA-DMA, HLA-DQA1, HLA-DQB1, HLA-DRB5, HLA-E, HMOX2, HNRNPL, HOXA7, HS3ST3B1, HSD17B8, IER5, IFI30, IGF2R, IL7R, INSIG1, IRF4, IRF9, ITGB7, KHK, KLF13, KLRD1, KMO, LAG3, LARS2, LAT2, LEFTY1, LIFR, LTK, LY6D, LY6E, LY86, LYPLA2, MAP3K2, MAP3K8, MBP, MCM5, MCMBP, MCOLN2, MED28, MGLL, MICAL1, MIS18BP1, MOB1A, MRPL38, MRPS17, MRPS24, MS4A6A, MTCH2, MTSS1, MYBL2, NAGLU, NAPSA, NDRG1, NDUFA13, NDUFA3, NDUFA6, NDUFC2, NDUFS4, NEDD8, NME2, NSF, OFD1, P2RX1, PADI2, PAQR5, PARP10, PARVB, PCNX1, PEX3, PFKFB2, PHACTR1, PHEX, PHF5A, PIK3AP1, PITPNA, PLP2, PLTP, PLXNA4, PMM2, POLD4, POLR2M, PPDPF, PPIF, PPM1H, PPP1R10, PPP1R11, PPP1R15A, PRKAR1A, PRPF8, PRR5, PSMA1, PSMB3, PSMB8, PSMB9, PSME1, PSME2, PTP4A3, PTPRCAP, PTPRE, PTPRF, RAB11FIP1, RAB4B, RAB6B, RAMP1, RAP1GDS1, RASD1, RASGEF1B, RASSF2, RCC2, RELL1, RNASEK, RND3, RNF187, RNH1, ROGDI, RPL17, RPL7A, RPS10, RPS17, RPS18, RPS25, RPS6KA1, RPS9, S1PR4, SAMHD1, SCAMP5, SCN9A, SCNM1, SDC4, SEL1L3, SEMA4B, SERINC5, SERPINF1, SFT2D2, SFXN1, SH2B3, SIDT1, SIGLEC10, SIN3B, SKIL, SLAMF6, SLAMF9, SLC2A1, SLC39A1, SLC7A5, SMPD3, SP140, SQLE, SRA1, ST14, ST3GAL1, ST3GAL2, STARD5, STMN1, SULF2, TAF10, TAPBP, TBC1D17, TCF7L2, TGFBI, TIFA, TIPE2, TMEM126A, TMEM14C, TMEM221, TMEM229B, TMEM53, TNFRSF21, TNRC6B, TOMM6, TOX2, TPD52, TRAPPC5, TRAPPC6B, TREX1, TRIB1, TSC22D1, TSPAN3, TTC3, TUBA4A, TUBB, TUBB6, TUBGCP5, TXNDC5, UCHL3, UGCG, UNC119, UPB1, UQCRHL, VARS1, VEGFB, VPS28, WDFY2, XRCC5, YWHAE, YWHAH, ZBTB4, ZC3HAV1, ZFAT, ZXDC, ZYX
Column: NIHMS1624031-supplement-1624031_Supp_Tab7.xlsx-Cluster_30-human_Plasmacytoid_Dendritic_vs_mouse_Plasmacytoid_Dendritic_-_R_0_6
Caption: type with those of the orthologous genes in the corresponding mouse type (Fig. ED11a, **Supplementary Table 7**)

Genes (202): ADPRH, AGTRAP, AIF1, ALDOA, ALOX5AP, ANKRD13D, AP2A2, APOBEC1, APOC2, APOE, ARHGDIA, ARPC1B, ATF3, ATG16L2, ATP1A3, ATP5IF1, ATP6V0C, B4GALNT1, BSCL2, C12orf57, C1orf54, C3, CALR, CANX, CCDC88B, CD177, CD300E, CD36, CD4, CD55, CD63, CD68, CFLAR, CIITA, CLEC4A, CLIC1, CPVL, CRIP1, CSF2RA, CSF3R, CSNK2B, CUTA, CXCR4, CYP4F2, DENND4B, DMXL2, DPYD, EEF1B2, EEF1D, EEF1G, EIF2S3, EIF3C, EIF3K, F10, FAM174A, FAM89B, FCGR2B, FCN1, FGD3, FILIP1L, FN1, FPR1, FTH1, G6PD, GABARAP, GDA, GGH, GNG10, GNG5, GNGT2, GSDMD, GSR, GSTK1, GSTM5, HLA-DMA, HLA-DQA1, HLA-DQB1, HLA-E, HMOX2, HP, HPRT1, HRH2, IDH1, IFNAR2, IFNGR2, IGSF6, IL2RG, IQSEC1, IRF7, ITGAX, ITGB7, ITM2C, KLF13, KRTCAP2, LARS2, LGALS2, LGALS9B, LGMN, LRRK2, LTB4R, LUC7L3, LY6E, LYST, MDM4, MEGF9, METRNL, MIS18BP1, MRPS24, MS4A7, MSL3, NAPSA, NBEAL2, NCOA4, NDUFA6, NDUFA7, NDUFV2, NEDD8, NFKBIB, NKTR, NLRP1, NME2, NR4A1, NUMB, NUP214, ORAI1, PDLIM1, PECAM1, PLA2G7, PLAC8, PLCB2, PLD4, PLXDC2, PPM1F, PPP1R18, PRAM1, PRDX1, PSMA2, PSMB10, PSMB3, PSMB8, PSMB9, PSME1, PSME2, PTAFR, RAB8A, RAMP1, RNF187, RNH1, RPL17, RPL7A, RPS10, RPS17, RPS18, RPS25, RPS26, RPS9, RXRA, S100A8, S100A9, SLC24A4, SLC25A37, SLC2A3, SLPI, SMPDL3A, SOD1, SQSTM1, STAB1, SUGP2, SURF4, TAF10, TAP1, TAPBP, TET2, TF, TIFAB, TIMP1, TLR4, TM6SF1, TMEM14C, TMEM176B, TMEM50B, TNFAIP2, TNFRSF21, TNFSF10, TOMM6, TPD52, TPPP3, TREX1, TRIM38, TSPAN31, TUBA1C, TUBB, TYMP, UBXN11, UPP1, UQCRHL, USP15, VCAN, VPS28, YWHAE, ZNF705A, ZYX
Column: NIHMS1624031-supplement-1624031_Supp_Tab7.xlsx-Cluster_31-human_Classical_Monocyte_vs_mouse_Classical_Monocyte_-_R_0_66
Caption: type with those of the orthologous genes in the corresponding mouse type (Fig. ED11a, **Supplementary Table 7**)

Genes (148): ABCG1, ACE, AGPAT4, ALDOA, AMPD2, ANXA11, AOAH, APOBEC1, APOC2, ARHGDIA, ARPC1B, ATG16L2, ATP1A3, B4GALNT1, C1orf162, C1orf54, C3AR1, CANX, CD300LD, CD4, CD55, CD63, CD68, CHST15, CLIC1, CPPED1, CPVL, CRIP1, CSF2RA, CXCL16, CXCR4, CYP4F2, DAPK1, DICER1, DMXL2, DOK2, DUSP16, EEF1B2, EIF2S3, EIF3K, EML4, ENO3, ENY2, FAM110A, FCN1, FGD3, FGL2, FILIP1L, GABARAP, GDA, GIMAP4, GLRX, GM2A, GNG5, GNGT2, GPBAR1, GSR, GSTK1, HEXA, HFE, HIP1, HK3, HLA-E, HP, HRH2, IER2, IFI30, IGSF6, INPP5D, IQSEC1, ISG15, KLF13, KYNU, LAIR1, LARS2, LY6E, LYST, MAGED2, METRNL, MS4A7, MTSS1, NAMPT, NBEAL2, NDUFA6, NEDD8, NKTR, OAZ1, PDE4B, PDK4, PGLYRP1, PLA2G7, PLD4, PLTP, PPM1H, PSMB3, PSMB8, PSME1, PSME2, PTEN, RABAC1, RNASE6, RNASEK, RNF144B, RPL17, RPL7A, RPS10, RPS17, RPS18, RPS25, RPS9, S100A10, S100A8, S100A9, S1PR5, SCARB1, SECTM1, SERPINB1, SIGLEC10, SIRPA, SLC24A4, SLC7A7, SMPDL3A, SMPDL3B, SQSTM1, STAP1, SUSD3, TAF10, TAPBP, TBXAS1, TIMP1, TMEM14C, TNFSF10, TNFSF13B, TOMM6, TPD52, TRIM14, TRIM38, TRIM44, TSPAN13, TUBB, TYMP, UQCRHL, UTRN, XRCC5, XRCC6, YWHAE, ZNF705A, ZYX
Column: NIHMS1624031-supplement-1624031_Supp_Tab7.xlsx-Cluster_32-human_Nonclassical_Monocyte_vs_mouse_Nonclassical_Monocyte_-_R_0_72
Caption: type with those of the orthologous genes in the corresponding mouse type (Fig. ED11a, **Supplementary Table 7**)

Paper: PMC7704697 (part 2 of 30)
